Source: Rummagene, which extracts columns of genes from supplementary tables. Genes are given as human symbols even where the study used another organism, and not in the table's order.

Genes (27): ADAMTSL1, ARHGEF28, BNC2, CAMK4, DYM, EDIL3, ERCC8, FRMD3, GRIN3A, KANK1, KIF27, LMNB1, MALT1, MARCHF3, NLN, NTRK2, PAX5, PIK3R1, PRR16, RUSC2, SEMA6A, SERINC5, SNX24, SSBP2, ST8SIA5, TMEM174, ZBTB7C
Column: mmc1.xlsx-Additional_File1-Unnamed_4

Genes (14): CCDC171, CNTLN, EDIL3, ERBIN, GADD45G, KDM4C, LRRC2, MCC, PALM2AKAP2, PIP5K1B, PTBP3, RIC1, SH3GL2, SSBP2
Column: mmc1.xlsx-Additional_File2-Unnamed_4

Genes (9): ARHGEF28, CAMK4, EDIL3, ELP1, ERCC8, KANK1, MCC, SERINC5, TMEM174
Column: mmc1.xlsx-Additional_File3-Unnamed_4

Genes (52): ABHD17B, ADAMTS19, ADAMTSL1, ARSB, ATG10, BDP1, BNC2, BRD10, C9orf85, CCDC171, CPLX1, DGKQ, DMXL1, DTWD2, EDIL3, EGFLAM, EPB41L4A, FBN2, GLIS3, GZMA, ISOC1, KANK1, KATNAL2, KCNN2, LIX1, MCCC2, MCTP1, MRPS27, MTAP, NFIB, NRG1, PAM, PCSK5, PIK3R1, PIP5K1B, PLCXD3, PUM3, RIT2, SH3GL2, SLC27A6, SNCAIP, SSBP2, ST8SIA4, SV2C, TLE4, TNFAIP8, TNPO1, TRABD2A, TRIM36, WDR7, WDR70, XRCC4
Column: mmc1.xlsx-Additional_File4-Unnamed_4

Genes (15): ARSB, ATG10, CAMK4, DGKQ, ERBIN, ERCC8, GADD45G, MCCC2, MTAP, PIK3R1, PIP5K1B, SLC27A6, ST8SIA5, SV2C, XRCC4
Column: mmc1.xlsx-Additional_File6-Unnamed_7

Paper: PMC11017342
